Paper: PMC9553538
Source: Rummagene, which extracts columns of genes from supplementary tables. Genes are given as human symbols even where the study used another organism, and not in the table's order.

Column: DM2022-1614208.nxml--Primer_name
Caption: was calculated using the 2-ΔΔCT method. Primer sequences for each gene are listed in **Table 1**  Primer sequences of the selected genesHCKFGRS100A9CYBBSPI1CD14CXCL10FPR1FCER1GCSF3RCXCR1FCGR1AAQP9RAC2STAT3GAPDH
Genes (16): CSF3R, AQP9, STAT3, FCGR1A, FPR1, RAC2, CYBB, FCER1G, CD14, GAPDH, FGR, SPI1, CXCR1, CXCL10, S100A9, HCK
